Paper: PMC11877070
Source: Rummagene, which extracts columns of genes from supplementary tables. Genes are given as human symbols even where the study used another organism, and not in the table's order.

Column: jmg-62-1-s001.pdf-1-Gene_name
Genes (49): AARS1, ALG13, ARHGEF9, ARV1, ARX, ATP1A2, ATP1A3, ATP6V1A, BRAT1, CACNA1A, CACNA1B, CACNA1E, CAD, CASK, CDK19, CDKL5, CHD2, CLCN4, CLTC, CSNK2B, CUX2, CYFIP2, DHDDS, DNM1, DNM1L, DOCK7, EEF1A2, FGF12, FOXG1, FRRS1L, GABRA1, GABRA5, GABRB1, GABRB2, GABRB3, GABRG2, GNAO1, GRIN1, GRIN2A, GRIN2B, GRIN2D, HCN1, HNRNPU, KCNA2, KCNB1, KCNQ2, KCNQ5, KCNT1, KMT2E

Column: jmg-62-1-s001.pdf-1-Gene_name_1
Genes (49): MBD5, MECP2, MEF2C, NACC1, NECAP1, NEXMIF, NTRK2, PACS2, PARS2, PCDH19, PIGA, PIGB, PIGQ, PLCB1, PNKP, PNPO, POLG, PURA, RHOBTB2, RNF13, SCN1A, SCN1B, SCN2A, SCN3A, SCN8A, SIK1, SLC12A5, SLC13A5, SLC1A2, SLC25A12, SLC25A22, SLC2A1, SLC35A2, SLC6A1, SLC9A6, SMC1A, SPTAN1, ST3GAL3, ST3GAL5, STXBP1, SYNGAP1, SYNJ1, SZT2, TBC1D24, UBA5, UGP2, VARS1, WWOX, YWHAG

Column: jmg-62-1-s001.pdf-50-ALG13
Genes (5): ATP1A2, CACNA1A, CDK19, CLTC, DNM1

Column: jmg-62-1-s001.pdf-50-ARHGEF9
Genes (5): ATP1A3, CACNA1E, CDKL5, CSNK2B, DNM1L

Column: jmg-62-1-s001.pdf-50-ARV1
Genes (5): ATP6V1A, CAD, CHD2, CYFIP2, DOCK7

Column: jmg-62-1-s001.pdf-50-ARX
Genes (5): BRAT1, CASK, CLCN4, DHDDS, EEF1A2

Column: jmg-62-1-s001.pdf-51-FGF12
Genes (5): GABRA5, GABRG2, GRIN2B, KCNA2, KMT2E

Column: jmg-62-1-s001.pdf-51-FOXG1
Genes (5): GABRB1, GNAO1, GRIN2D, KCNB1, MBD5

Column: jmg-62-1-s001.pdf-51-FRRS1L
Genes (5): GABRB2, GRIN1, HCN1, KCNQ2, MECP2

Column: jmg-62-1-s001.pdf-51-GABRA1
Genes (5): GABRB3, GRIN2A, HNRNPU, KCNT1, MEF2C

Column: jmg-62-1-s001.pdf-52-NEXMIF
Genes (5): PCDH19, PNPO, RNF13, SCN3A, SLC1A2

Column: jmg-62-1-s001.pdf-52-NTRK2
Genes (5): PIGA, POLG, SCN1A, SCN8A, SLC25A22

Column: jmg-62-1-s001.pdf-52-PACS2
Genes (5): PIGQ, PURA, SCN1B, SLC12A5, SLC2A1

Column: jmg-62-1-s001.pdf-52-PARS2
Genes (5): PNKP, RHOBTB2, SCN2A, SLC13A5, SLC35A2

Column: jmg-62-1-s002.pdf-0-Gene
Genes (23): CACNA1A, CACNA1E, CDKL5, CHD2, GABRB2, GABRG2, GNAO1, GRIN2A, KCNB1, KCNQ2, KCNT1, MECP2, MEF2C, NEXMIF, PCDH19, SCN1A, SCN2A, SCN8A, SLC2A1, SLC6A1, SMC1A, STXBP1, YWHAG

Column: jmg-62-1-s002.pdf-1-SCN1A
Genes (23): ARX, BRAT1, CACNA1A, CASK, CHD2, CYFIP2, DNM1, FOXG1, GABRA1, GABRB3, GABRG2, GNAO1, GRIN2A, KCNA2, KCNQ2, KCNT1, MBD5, MECP2, MEF2C, PARS2, PCDH19, PNKP, SCN1A

Column: jmg-62-1-s002.pdf-2-SCN1A
Genes (21): ARHGEF9, CDKL5, CHD2, GABRA5, HNRNPU, KCNB1, KCNQ2, KCNT1, SCN1A, SCN1B, SCN2A, SCN3A, SCN8A, SLC12A5, SLC13A5, SLC2A1, SLC6A1, ST3GAL5, STXBP1, SYNGAP1, TBC1D24

Column: jmg-62-1-s002.pdf-3-CDKL5
Genes (26): ARX, CDKL5, CHD2, DOCK7, EEF1A2, GABRA1, GABRB3, GABRG2, GRIN1, GRIN2A, HCN1, KCNB1, KCNQ2, KCNT1, NTRK2, PACS2, PCDH19, SCN1A, SCN2A, SLC25A22, SLC2A1, SLC6A1, SPTAN1, STXBP1, SYNGAP1, SZT2

Column: jmg-62-1-s002.pdf-4-CACNA1E
Genes (23): ATP1A2, ATP1A3, BRAT1, CASK, CDKL5, DNM1L, FOXG1, GABRA1, GABRB3, GNAO1, GRIN1, KCNQ2, KCNT1, MECP2, MEF2C, PCDH19, SCN1A, SCN2A, SCN8A, SLC2A1, STXBP1, SYNGAP1, TBC1D24

Column: jmg-62-1-s002.pdf-5-CACNA1A
Genes (20): CACNA1A, CASK, CHD2, CLCN4, DNM1L, EEF1A2, FOXG1, GABRA1, GABRB3, GABRG2, GRIN1, GRIN2A, GRIN2B, KCNB1, KCNQ2, KCNT1, MECP2, NEXMIF, PCDH19, SCN1A

Column: jmg-62-1-s002.pdf-6-SCN1A
Genes (25): CHD2, CLTC, CSNK2B, GRIN1, HNRNPU, KCNA2, KCNQ2, KCNT1, MBD5, PCDH19, PNPO, POLG, PURA, SCN1A, SCN2A, SCN3A, SCN8A, SLC2A1, SLC6A1, SLC9A6, SPTAN1, STXBP1, SYNGAP1, UBA5, YWHAG

Column: jmg-62-1-s002.pdf-7-SPTAN1
Genes (16): ALG13, ARX, ATP1A2, ATP1A3, ATP6V1A, BRAT1, CACNA1A, CACNA1E, CASK, CDKL5, GABRA5, GRIN1, NEXMIF, ST3GAL5, SYNGAP1, SZT2

Column: jmg-62-1-s002.pdf-8-CDKL5
Genes (8): CDKL5, CHD2, CLCN4, DNM1, EEF1A2, FGF12, FOXG1, GABRA1

Column: jmg-62-1-s002.pdf-9-GABRA1
Genes (9): GABRA1, GABRB1, GABRB2, GABRB3, GABRG2, GNAO1, GRIN1, GRIN2A, STXBP1

Column: jmg-62-1-s002.pdf-10-GRIN2A
Genes (7): GRIN1, GRIN2A, GRIN2B, HCN1, KCNA2, KCNB1, KCNQ2

Column: jmg-62-1-s002.pdf-12-MECP2
Genes (7): MECP2, MEF2C, NEXMIF, PCDH19, PIGA, RNF13, SCN1A

Column: jmg-62-1-s002.pdf-15-SLC2A1
Genes (8): GRIN1, SLC2A1, SLC35A2, SLC6A1, SLC9A6, SMC1A, SPTAN1, STXBP1

Column: jmg-62-1-s002.pdf-16-STXBP1
Genes (11): ARHGEF9, ARV1, CAD, CLTC, CSNK2B, KCNQ2, KCNT1, STXBP1, SYNGAP1, TBC1D24, YWHAG

Column: jmg-62-1-s002.pdf-17-CYFIP2
Genes (19): DHDDS, GRIN1, GRIN2B, HNRNPU, KMT2E, MBD5, PACS2, PARS2, PCDH19, PNKP, PNPO, POLG, PURA, SCN1B, SCN3A, SLC13A5, SLC1A2, ST3GAL5, SZT2

Column: jmg-62-1-s002.pdf-18-WWOX
Genes (25): ALG13, ATP6V1A, BRAT1, CACNA1A, CASK, CDKL5, CHD2, GABRB3, GABRG2, GNAO1, GRIN2A, GRIN2B, KCNA2, KCNQ2, KCNT1, MECP2, PCDH19, PURA, SCN1A, SCN8A, SLC2A1, SLC6A1, SPTAN1, SZT2, WWOX

Column: jmg-62-1-s002.pdf-19-SLC6A1
Genes (27): ATP1A2, ATP1A3, CACNA1A, CASK, CDKL5, CHD2, CLTC, DNM1, GABRB3, GABRG2, GNAO1, GRIN2A, GRIN2B, HCN1, MECP2, PIGA, PIGQ, PURA, SCN1A, SCN2A, SCN8A, SLC2A1, SLC6A1, SLC9A6, SPTAN1, STXBP1, SYNGAP1

Column: jmg-62-1-s002.pdf-20-SYNGAP1
Genes (28): ARHGEF9, ATP1A3, BRAT1, CACNA1A, CACNA1E, CDKL5, CHD2, DHDDS, DNM1, FOXG1, GABRB3, GNAO1, GRIN1, GRIN2A, KCNA2, KCNQ2, KCNT1, MECP2, PNPO, SCN1A, SCN2A, SCN8A, SLC13A5, SLC2A1, SMC1A, STXBP1, SYNGAP1, WWOX

Column: jmg-62-1-s002.pdf-21-SCN1A
Genes (12): ATP1A2, ATP1A3, CACNA1A, CHD2, GABRB3, KCNB1, MECP2, PCDH19, SCN1A, SCN2A, STXBP1, TBC1D24

Column: jmg-62-1-s002.pdf-22-SCN8A
Genes (21): ALG13, ATP1A2, BRAT1, CDKL5, CHD2, FGF12, GABRA1, GRIN2A, GRIN2B, KCNB1, KCNQ2, KCNT1, MECP2, MEF2C, PCDH19, PIGA, SCN1A, SCN8A, SLC2A1, STXBP1, SYNGAP1

Column: jmg-62-1-s002.pdf-23-SCN2A
Genes (25): ATP1A2, BRAT1, CACNA1A, CDKL5, CHD2, DNM1, GABRA1, GABRB3, GNAO1, GRIN1, GRIN2A, GRIN2B, GRIN2D, KCNB1, KCNQ2, PCDH19, PIGA, SCN1A, SCN2A, SCN8A, SLC2A1, SLC6A1, SPTAN1, STXBP1, SYNGAP1

Column: jmg-62-1-s002.pdf-24-GABRA1
Genes (30): ALG13, ATP1A3, CACNA1A, CASK, CDKL5, CHD2, CLCN4, DNM1L, EEF1A2, GABRA1, GABRB2, GABRB3, GABRG2, GNAO1, GRIN1, GRIN2D, KCNA2, KCNB1, KCNQ2, MECP2, NEXMIF, PCDH19, SCN1A, SCN2A, SCN8A, SLC2A1, SLC6A1, STXBP1, SYNGAP1, WWOX

Column: jmg-62-1-s002.pdf-25-CDK19
Genes (25): CHD2, CSNK2B, CYFIP2, FOXG1, FRRS1L, GABRA5, GABRG2, GRIN1, KCNQ2, KMT2E, MBD5, PACS2, PARS2, PCDH19, PNKP, POLG, SCN1A, SCN1B, SCN2A, SCN8A, SLC13A5, SLC1A2, SLC2A1, ST3GAL3, SZT2

Column: jmg-62-1-s002.pdf-26-STXBP1
Genes (19): ARX, ATP1A2, BRAT1, CACNA1A, CAD, CDKL5, GRIN2A, KCNQ2, MECP2, PACS2, PCDH19, PURA, SCN1A, SCN2A, SCN8A, SLC12A5, SPTAN1, STXBP1, WWOX

Column: jmg-62-1-s002.pdf-27-SCN2A
Genes (19): ATP1A2, BRAT1, CACNA1A, CDKL5, CHD2, DNM1, FOXG1, GABRA1, GABRB3, GRIN2A, HCN1, KCNQ2, MECP2, NEXMIF, PCDH19, SCN1A, SCN2A, SCN8A, SLC2A1

Column: jmg-62-1-s002.pdf-28-SCN2A
Genes (19): ALG13, ARX, CACNA1A, CDKL5, CSNK2B, GRIN2A, GRIN2B, KCNQ2, KCNT1, MBD5, PCDH19, SCN1A, SCN2A, SCN8A, SLC2A1, SLC6A1, STXBP1, SYNGAP1, YWHAG

Column: jmg-62-1-s002.pdf-29-SCN1A
Genes (21): CDKL5, CHD2, GABRA1, GRIN2A, HNRNPU, KCNB1, KCNQ2, MBD5, NEXMIF, PNPO, PURA, SCN1A, SCN2A, SCN8A, SLC2A1, SLC6A1, SMC1A, SPTAN1, STXBP1, SYNGAP1, UBA5

Column: jmg-62-1-s002.pdf-30-SLC9A6
Genes (6): CDKL5, PCDH19, RHOBTB2, SCN1A, SCN2A, STXBP1
